Paper: PMC12648803
Source: Rummagene, which extracts columns of genes from supplementary tables. Genes are given as human symbols even where the study used another organism, and not in the table's order.

Column: 12877_2025_6583_MOESM1_ESM.pdf-1-S13
Genes (7): RPS15, RPS16, RPS17, RPS18, RPS19, RPS20, RPS21
